Gene lists read by software from the paper's tables and supplementary files (Rummagene). Names were converted to human gene symbols, whatever the organism studied; row order is not kept.

Genes (109): COL11A1, SLC1A3, SELP, TXNDC8, EIF2S2, DIAPH1, RB1, ERBB3, TP53, WDR45, TTLL9, ZFHX3, TPX2, KRAS, MARK3, U2AF1, FBXW7, CCND1, CUX1, ING1, SGK1, CTNNB1, TCP11L2, KLHL8, MYCN, TAB3, DICER1, SACS, RPL22, CHD4, NRIP1, HPD, GNPTAB, CTCF, SPTA1, POLE, FOXA2, RBMX, NFE2L2, ZBTB7B, MORC4, ANK3, USH2A, INPP4A, ATRX, HOXA7, TAP1, RNF43, SERHL2, TNFAIP6, ZNF471, SIN3A, TAF1, DNER, ARID5B, SOS1, ATR, SMAD2, ARHGAP25, ADNP, MICAL2, FAM135B, MKI67, ZNF620, PTEN, AFMID, GIGYF2, BCOR, CSDE1, PIK3R1, CAP2, AKT1, METTL14, FAT3, EP300, ARID1A, SPOP, FGFR2, SOX17, ALPK2, NRAS, SLC9C2, RSBN1L, EDC4, JAK1, ZRANB3, MAX, ZNF770, SLC44A3, PIK3CA, USP9X, ESR1, ALKBH6, RBM39, FAT1, ERBB2, MECOM, CDH19, RRAS2, INPPL1, CSMD3, CCDC6, LIMCH1, PNN, AMY2B, PPP2R1A, PPM1D, ARHGAP35, TBL1XR1
Column: 41588_2025_2308_MOESM3_ESM.xlsx-Supplementary_Table_4-Hugo_Symbol

Genes (5): PTEN, ARID1A, PIK3R1, PIK3CA, TP53
Column: 41588_2025_2308_MOESM3_ESM.xlsx-Supplementary_Table_5-Hugo_Symbol

Genes (30): MKI67, FGFR2, CSMD3, ANK3, CTCF, USH2A, FAM135B, ATRX, FBXW7, FAT1, ARID1A, PPP2R1A, ARHGAP35, ARID5B, PIK3CA, SPTA1, USP9X, KRAS, FAT3, SACS, CHD4, ZFHX3, PTEN, PIK3R1, TP53, TAF1, CTNNB1, BCOR, RB1, POLE
Column: 41588_2025_2308_MOESM3_ESM.xlsx-Supplementary_Table_6-Gene

Genes (20): KMT2D, TP53, NSD1, ANK3, KRAS, KMT2C, PIK3R1, FGFR2, ARID1A, FBXW7, PIK3CA, PTEN, CTCF, CHD4, FAT1, ATM, PPP2R1A, SACS, ZFHX3, CTNNB1
Column: 41588_2025_2308_MOESM3_ESM.xlsx-Supplementary_Table_14-Driver_gene

Genes (20): ARID1A, NBPF1, GNAS, AKT1, ZFHX3, U2AF1, ERBB3, CBL, CHD4, MTOR, PPP2R1A, NOTCH1, TP53, CTNNB1, KRAS, PIK3CA, GUSB, FGFR2, BRCA1, PTEN
Column: 41588_2025_2308_MOESM3_ESM.xlsx-Supplementary_Table_14-Driver_gene_1

Paper: PMC12425819
